Paper: PMC10023693
Source: Rummagene, which extracts columns of genes from supplementary tables. Genes are given as human symbols even where the study used another organism, and not in the table's order.

Column: 41467_2023_Article_37107.nxml--Unnamed_0
Caption: The Ryugu amino acids were detected using a newly developed highly sensitive analytical technique4**1**  Blank corrected concentrations of amino acids in the Ryugu particle A0022 and C0008Conc. ng/gC#C2C3C4C5C6C7C9
Genes (7): C2, C3, C4A, C5, C6, C7, C9
